Paper: PMC8450437
Gene lists read by software from the paper's tables and supplementary files (Rummagene). Names were converted to human gene symbols, whatever the organism studied; row order is not kept.

Column: Table_2.XLSX-query2map-Name
Caption: 165 KEGG pathways were screened out, and their corresponding protein numbers are shown in **Supplementary Tables 2**  KEGG pathways and corresponding proteins  Click here for additional data file
Genes (155): AARS2, ACADM, ACTN1, ACTN4, ACTR2, ACTR3, AHCY, ALDH18A1, ALDH1B1, ALYREF, ARF6, ARPC1B, ARPC2, ATP2A2, ATP5F1A, ATP5F1C, BMS1, CALM3, CASQ2, CDK2, CHMP4B, CKB, CLNS1A, CLTA, CLTC, CRNKL1, CTPS1, DARS2, DNAJA1, DNAJA2, DNAJA3, EEF1A1, EEF1G, EEF2, EIF1AY, EIF2AK2, EIF4A3, ELAVL1, EMD, ENO1, FCF1, FLNB, GANAB, GAPDH, GAR1, GEMIN4, H2AC12, H2AX, HNRNPU, HSPA5, IGF2BP1, IMP3, IRS4, LIG3, MACROH2A1, MACROH2A2, MAGOH, MRPL22, MRPL24, MRPS12, MRPS21, MTHFD1L, MYH10, MYH14, MYH3, MYH4, MYH9, MYL12A, MYL3, MYL6B, MYO1B, MYO1D, NAT10, NDUFS2, NNT, NOP58, NTPCR, NUCLEOLIN, NUP205, PARP1, PCBP1, PDHB, PGAM5, PKM, POLR2A, PRKDC, PRPF19, PRPF38A, PRPF6, PRPF8, PTGES3, RAB10, RAP1B, RBM22, RBM8A, RBMX, RFC1, RPL12, RPL13, RPL22L1, RPL23A, RPL3, RPL34, RPL35, RPL36, RPL36A, RPL38, RPL4, RPL6, RPL7, RPL7A, RPL9, RPLP2, RPS11, RPS12, RPS16, RPS17, RPS18, RPS20, RPS24, RPS25, RPS27, RPS3, RPS6, S100A7, SAP18, SF3B1, SF3B3, SLC25A5, SLC25A6, SNRPD1, SNRPD3, SNRPF, SNU13, SRPRB, SRSF1, SRSF10, SRSF5, SSBP1, TCOF1, TNNC1, TOP2A, TPM1, TPM3, TRA2A, TUBB4B, TUBG1, TXN, UTP15, WDR3, WDR43, XIAP, XRCC5, XRCC6, YWHAZ
